Source: Rummagene, which extracts columns of genes from supplementary tables. Genes are given as human symbols even where the study used another organism, and not in the table's order.

Genes (17): RPS27A RPL22L1 MRPL12 RPL12 MRPL27 RPS18 MRPL3 RPL17 MRPL16 MRPL24 RPS21 RPS20 MRPS15 RPS11 RPS13 RPS28 MRPS18A
Column: 42003_2024_6230_MOESM1_ESM.pdf-0-Unnamed_0

Genes (8): MCM2 SNRPD1 LSM2 EIF4A1 CCNA2 AIMP2 MAD2L1 PCNA
Column: 42003_2024_6230_MOESM1_ESM.pdf-1-ODC1

Genes (63): ACP5 MAOA SPATA31H1 CUBN TSPAN31 ENO3 H3C4 IFI35 IRAG1 CXCL6 ENKUR CDCP1 IL1R1 FABP4 COL17A1 ZNF425 H2AC21 TMEM88 EFCAB13 PLAU ROBO3 TG AGPAT2 PYCARD ABCA4 SULT1E1 IFITM10 SLC40A1 TFPI2 CFAP57 NEK10 COX7A1 CD34 SELPLG PLA2G4C APOL1 MYH15 ADAMTS1 FNDC7 PIEZO2 NEB COL7A1 TGM4 FAM186B NFE2L3 NPR1 IGFBP3 PCDH12 CD302 SLC16A4 VIP IL33R ARMC12 SCN4A SEMA3B GLDC ENDOU ELMOD1 L1CAM C9 CXCL1 H2BC18 LAMA2
Column: 42003_2024_6230_MOESM5_ESM.pdf-0-ID

Genes (64): TSPAN31 ELMOD1 ENKUR SLC16A4 IGFBP3 H3C4 SPATA31H1 NEB LAMA2 ENO3 CFAP57 ROBO3 PYCARD ZNF425 TMEM88 VIP PCDH12 PIEZO2 SELPLG IFI35 FNDC7 TFPI2 GLDC ADAMTS1 TG MYH15 SULT1E1 ABCA4 IL33R COL17A1 FAM186B ARMC12 IFITM10 EFCAB13 CXCL6 AGPAT2 SLC40A1 TGM4 C9 ENDOU COX7A1 IL1R1 PLA2G4C APOL1 PLAU COL7A1 NEK10 L1CAM NFE2L3 CDCP1 ACP5 MAOA H2AC21 CUBN SCN4A NPR1 IRAG1 SEMA3B CXCL1 CD302 ECSCR CD34 FABP4 H2BC18
Column: 42003_2024_6230_MOESM5_ESM.pdf-0-names

Genes (70): MMP10 ACP2 PLA2G6 ANKRD24 H3C13 ID1 LYVE1 CXCR4 LST1 GPRC5B PHYHIP KRT7 CYP1A1 ANKRD44 PPP1R3F ROMO1 CXADR CFAP54 FSCN2 H4C1 C5orf15 CDK2 TOR3A FAM131A MPP4 TMT1A TCEA2 TNXB WNT2B WNT3 BAG2 ENTPD1 CPT1C IGFBP1 ZDHHC11 CBLN3 CALHM2 ADAMTS18 MPDU1 PGF TKFC ANTXR1 IL3RA SLC25A6 ABCC2 SCN10A SLC6A16 LAMC2 TXNIP ELAPOR1 MAP3K7CL CCDC62 FREM1 TP53I3 ARL4C POSTN H3C11 NME3 POP5 SDCBP2 RGCC TRABD2A GABBR2 HES2 H2BC9 C6orf52 OVGP1 AVIL H1-0 ABCC3
Column: 42003_2024_6230_MOESM5_ESM.pdf-1-ENSG00000179168

Genes (71): H4C1 BAG2 LYVE1 PPP1R3F CPT1C TKFC POSTN WNT2B SDCBP2 ABCC2 CDK2 OVGP1 CYP1A1 KRT7 SLC25A6 POP5 IL3RA GPRC5B ENTPD1 FREM1 ABCC3 TMT1A IGFBP1 TOR3A MPP4 PLA2G6 CXADR ID1 CALHM2 LST1 H3C13 ADAMTS18 H3-7 ELAPOR1 ARL4C MPDU1 ANKRD44 CBLN3 TP53I3 MAP3K7CL TRABD2A LAMC2 SLC6A16 TNXB FAM131A PGF H2BC9 WNT3 CFAP54 C6orf52 AVIL H1-0 PHYHIP ACP2 HES2 ANTXR1 TCEA2 H3C11 ANKRD24 FSCN2 ROMO1 GABBR2 CXCR4 NME3 RGCC TXNIP C5orf15 ZDHHC11 CCDC62 MMP10 SCN10A
Column: 42003_2024_6230_MOESM5_ESM.pdf-1-GGN

Genes (64): DMRT1 CCDC190 AQP1 RNFT1 H2BC6 GEMIN7 FYB1 UVSSA RPL22L1 IRAK2 QRICH2 ABCG2 EMG1 DNAJC19 H2BC14 RASGRF2 LPCAT3 KAZALD1 H4C9 H2BC5 BFSP1 TAF9B PTPRD DGAT1 C9orf43 PJVK RCC1 H2BC26 CDCA7 ALDH1A1 PKD1L1 CYP4V2 ANKRD34A G0S2 DOCK2 TPD52 SYCP2 OSTM1 ACADVL OCIAD2 H3C10 MMP1 IFFO1 H4C4 GDF11 EFEMP2 TRO NDRG4 HSF2BP PTX3 MRPL12 CHST1 SLC26A4 UBA7 PTCHD4 HSPA1L ARNT2 CCDC28B MT1E FANCG BDNF CD163L1 BCL2L11 COL11A2
Column: 42003_2024_6230_MOESM5_ESM.pdf-2-ENSG00000120437

Genes (63): G0S2 GDF11 PTPRD OSTM1 CCDC190 LPCAT3 EMG1 GEMIN7 BFSP1 MT1E ANKRD34A IFFO1 CCDC28B H2BC5 ARNT2 ABCG2 TAF9B HSF2BP CD163L1 FANCG TRO MRPL12 H2BC26 MMP1 ACADVL FYB1 DMRT1 PTCHD4 RPL22L1 H4C9 BCL2L11 DOCK2 RNFT1 UBA7 QRICH2 EFEMP2 ALDH1A1 H3C10 DGAT1 RCC1 PTX3 H2BC14 IRAK2 COL11A2 DNAJC19 CYP4V2 SYCP2 HSPA1L C9orf43 H4C4 CHST1 PKD1L1 NDRG4 KAZALD1 PJVK BDNF AQP1 TPD52 CDCA7 UVSSA OCIAD2 SLC26A4 RASGRF2
Column: 42003_2024_6230_MOESM5_ESM.pdf-2-ACAT2

Genes (69): TLCD3B ENOSF1 CFAP70 KIF19 FBXO32 DRP2 ITPKB MYOM2 PODXL RRM2 RAD21L1 FAM229B ELOVL6 AARS1 ATOSB HARS2 REEP2 MROH6 SLC35A3 KRT8 SULF1 DNAH1 SLC4A8 CA8 ZMAT2 ANXA3 NPM3 PBXIP1 SELENOM PMAIP1 RGS4 MTERF2 CLDN10 CATSPERE CYB5D2 ALPK3 DACH1 CXCL8 CCDC106 ADAM32 CAMK1 MNT TRAF1 CAMK2D ITGB6 RPS6KA5 ACADS CD36 H2BC10 MSR1 GLMP ENDOV H2BC13 PRR13 ASB9 ROGDI MGARP SULF2 CC2D2A ADAMTS9 AOC2 INO80E TMEM101 ALDH3A1 CACNA2D4 CD79B STN1 MS4A6A MEX3B
Column: 42003_2024_6230_MOESM5_ESM.pdf-3-ENSG00000257732

Genes (67): INO80E AARS1 DNAH1 PRR13 SULF2 CXCL8 CD79B CYB5D2 CA8 ALPK3 CATSPERE PBXIP1 FAM229B ITPKB ASB9 ADAMTS9 PMAIP1 PODXL ANXA3 AOC2 CACNA2D4 ATOSB RRM2 DRP2 TRAF1 MTERF2 ROGDI KIF19 ITGB6 ZMAT2 TMEM101 CC2D2A FBXO32 ALDH3A1 ENDOV H2BC13 RGS4 ACADS MSR1 RAD21L1 DACH1 MEX3B CAMK2D GLMP MYOM2 TLCD3B MGARP SLC35A3 KRT8 SULF1 STN1 ELOVL6 HARS2 RPS6KA5 CFAP70 NPM3 CLDN10 REEP2 MNT ADAM32 ENOSF1 CCDC106 MROH6 MS4A6A SLC4A8 CD36 CAMK1
Column: 42003_2024_6230_MOESM5_ESM.pdf-3-RP11-818F20_5

Genes (68): IL18R1 FIBP C22orf39 IL33 C15orf62 CREB3 CYB561D2 ERV3-1 HSBP1L1 HACD4 MYCBPAP H2BC21 PPM1M PRPF40B CORO1A FGF16 ACKR3 NEIL1 H3C12 CARF H4C16 TEDC2 B9D1 GPR137B AXDND1 HLX WDFY4 COX20 NADK ZC3H10 SURF1 F2RL3 NMB TMEM116 FAM89A GDF15 ATP6V1E2 DPP9 H2BC3 PPOX HTRA3 SLC25A11 MOV10 ARHGAP20 GCAT MARCHF4 RHBDF2 SELENBP1 DSCC1 DNALI1 AMDHD2 IL17RC PHYH MED20 KIT ABCA8 PYCR3 KRT80 GBGT1 TUBD1 DUSP16 CD200 ST6GALNAC4 EEF1AKMT2 TMEM150A MED22 DNAH8 MRAP2
Column: 42003_2024_6230_MOESM5_ESM.pdf-4-ENSG00000244879; 42003_2024_6230_MOESM5_ESM.pdf-4-GABPB1-AS1

Genes (68): CEACAM19 SCART1 MYEOV DDR2 SEMA6D AHRR FBXO24 EPHX4 SMIM10 RAP1GAP2 MPND SLC7A7 NT5C SLC25A17 CISD3 FAIM GRB14 PLEKHO1 LMNTD2 SIPA1L1 USP4 TUBB3 ANGPT2 FERMT3 NCKIPSD MCM6 BMPR1B SPATA18 TMEM141 NDUFB10 PAQR6 CACFD1 GLYCTK ENO2 LHX6 PARP1 PLXNA4 PLEKHA2 MAP3K12 PCLAF NME4 ECI1 TAF10 CHMP2A PLXNA1 RAB13 PTPN13 DHRS13 TMEM217 STOML2 RP1L1 ADAM19 SHISA4 TTLL3 MMP14 ANO2 B4GALT7 GIMAP5 CDH24 LIN7A MAFF KRT15 MMP11 TMED1 ARMCX2 CDNF SGIP1 COQ10A
Column: 42003_2024_6230_MOESM5_ESM.pdf-5-ENSG00000149823

Genes (68): PLXNA1 PAGR1 GRB14 TMEM141 B4GALT7 PARP1 PLXNA4 NCKIPSD SMIM10 CEACAM19 AHRR MMP14 GLYCTK CDH24 SHISA4 FAIM ARMCX2 CACFD1 LIN7A BMPR1B MMP11 ECI1 SLC25A17 LHX6 MYEOV RAP1GAP2 PLEKHO1 STOML2 RP1L1 PAQR6 FBXO24 TUBB3 TMED1 TAF10 NME4 ANGPT2 FERMT3 KRT15 EPHX4 ENO2 NDUFB10 CDNF CISD3 RAB13 TTLL3 LMNTD2 ANO2 SIPA1L1 MPND DDR2 SGIP1 GIMAP5 ADAM19 SEMA6D MAP3K12 NT5C SLC7A7 COQ10A PLEKHA2 PTPN13 MCM6 DHRS13 TMEM217 SPATA18 PCLAF CHMP2A MAFF USP4
Column: 42003_2024_6230_MOESM5_ESM.pdf-5-VPS51

Genes (66): DAAM1 CASP10 ARSD TMEM25 GINS2 EHBP1L1 GAB1 AKAP3 FAXDC2 TGFBR3 MYRIP ZNHIT2 LOXL1 N4BP3 SPSB1 AGMAT TBC1D5 CDC6 SSH2 CNPY4 H3C7 KCTD12 MYL4 TMEM223 CSKMT SLC22A5 SNCG CFI CHFR AKR1C3 GMPR2 REC8 SLC49A3 PALD1 RILP LRP2BP EPHA4 RAC3 FPGS H3C6 TUSC2 BCKDK PIM2 MGP GSTO2 C2CD4B C1QTNF6 SLC27A3 ZNF143 VPS9D1 HSD17B1 TMEM140 AIF1L SFXN2 BANP KLHL3 MAP3K10 CCDC68 KCNAB1 RBM44 PTRH1 NT5E SNRNP25 TMEM126A PKHD1L1 AMZ2
Column: 42003_2024_6230_MOESM5_ESM.pdf-6-ENSG00000112297

Genes (68): AKAP3 MAP3K10 KCNAB1 KCTD12 ARSD BCKDK AKR1C3 MGP NT5E PTRH1 BANP TGFBR3 GINS2 REC8 SFXN2 RAC3 TUSC2 KLHL3 TBC1D5 SLC22A5 GAB1 LRP2BP TMEM25 GSTO2 SLC27A3 CFI EHBP1L1 NCOR2 PIM2 DAAM1 CASP10 SPSB1 ZNF143 GMPR2 RBM44 H3C7 RILP PALD1 EPHA4 SNRNP25 FPGS CSKMT HSD17B1 CDC6 TMEM140 ZNHIT2 MYL4 AIF1L FAXDC2 AMZ2 AGMAT C2CD4B ZNF117 TMEM126A VPS9D1 C1QTNF6 N4BP3 CCDC68 SSH2 CHFR PKHD1L1 TMEM223 LOXL1 SLC49A3 MYRIP SNCG H3C6 CNPY4
Column: 42003_2024_6230_MOESM5_ESM.pdf-6-AIM1

Genes (69): RUSC1 CRISPLD1 CD59 PSAT1 SPTBN5 TRIB1 KIAA0040 ELFN2 LGALS9 RNF213 MST1 GALNT15 IL6 SYBU H4C6 ALDH4A1 BST2 PTGS2 SURF2 TSGA10 ISCA2 TINF2 TP53I11 CARD11 DROSHA CCT6B IKBKE BCL9L NR2F1 TXNDC15 ZCWPW1 CFAP20DC CORO2B LRIG1 HDAC9 H2AC15 SLC25A22 C5 PCDH1 ANAPC15 IRF7 RGP1 PHLDB2 RHOU POLR1G OSBPL10 MMACHC ISYNA1 YDJC HSPA2 RWDD2B AVPI1 RHBDF1 FOXRED2 PPM1L KLF13 DIXDC1 WSB1 HDAC3 ANK1 PWP2 SEMA6B IL17RA WFS1 ABCG1 MALSU1 DNHD1 PCYT2 PLSCR4
Column: 42003_2024_6230_MOESM5_ESM.pdf-7-ENSG00000215845; 42003_2024_6230_MOESM5_ESM.pdf-7-TSTD1

Genes (73): FANCE PLEKHG1 NIPSNAP3A CGREF1 ARPIN CIDEB BOLA3 BACH1 NKAPL AKAP12 SDR39U1 HSPA12B IDNK PSME1 FES ZBTB46 ELMOD2 C11orf98 KRT19 DPP7 TRIM16 STEAP1 MAFK ZNF438 AKR1C1 SPRYD4 AGRN MAP6D1 ERP27 MAP1S DNAJC12 TRMT2A TPCN1 TLR6 TXNRD2 TNK2 CXCL2 EIF2B3 H2AC16 SELE BACE1 FAM162A BAD MAPK11 POLN APOLD1 MCM4 FAH MYLK4 H1-3 IQGAP2 MERTK TST ADTRP NIBAN3 PLB1 KDELR3 HMCES SLC38A5 ARVCF BCL2L1 ASL SVIL THSD7A CDKL3 DHRS3 OPHN1 CFAP58 MYL6B MPG KDR FAM161A ZNF596
Column: 42003_2024_6230_MOESM5_ESM.pdf-8-ENSG00000101412

Genes (71): APOLD1 TPCN1 KRT19 BACH1 FANCE TRMT2A ADTRP FAM162A TRIM16 TNK2 PLEKHG1 DHRS3 NIBAN3 CDKL3 MYL6B MERTK ARVCF PSME1 SELE ZNF596 TLR6 AKAP12 AGRN MAFK MCM4 ASL FAH ELMOD2 MPG CGREF1 DPP7 MAP1S H2AC16 STEAP1 CXCL2 FES FAM161A BAD DNAJC12 HMCES ERP27 NKAPL SDR39U1 KDR BACE1 BOLA3 MAPK11 BCL2L1 CFAP58 EIF2B3 HSPA12B CIDEB MAP6D1 SLC38A5 ZNF438 NIPSNAP3A H1-3 OPHN1 SPRYD4 MYLK4 TXNRD2 AKR1C1 ZBTB46 PLB1 IDNK IQGAP2 TST KDELR3 POLN THSD7A SVIL
Column: 42003_2024_6230_MOESM5_ESM.pdf-8-E2F1

Genes (67): MOCS1 TRAF3IP2 SMAD1 CIRBP INHBA CCDC85A ZDHHC1 PDCD2L DHDDS RGS17 PEX19 PIP5K1C SUOX ELL2 SLC39A6 PHLDA1 HPDL PKN3 TDRD3 NEU3 ABCB11 KIAA1671 NME5 GNB4 GPR162 XAF1 VWA5A ART4 GNB1L KCNMB4 THSD4 HCLS1 POLR3K CDKN1A NHSL3 PROS1 DHRS11 TOR2A WDR76 MAP3K6 FAAP100 ABCA9 MTG1 TADA3 RELN HIPK2 PNKD RPS19BP1 EDEM1 MYO1D RFC5 H2AC25 SLC17A9 LYPD6 HYI HMGB2 MAMLD1 DHRS9 LRIG3 C1QTNF1 MAP1LC3B PCDHAC2 LPIN1 LYRM1 SH2D3C TRAF5 ZNF513
Column: 42003_2024_6230_MOESM5_ESM.pdf-9-ENSG00000247679; 42003_2024_6230_MOESM5_ESM.pdf-9-RP11-1277A3_1

Genes (73): ACBD4 CSRP2 NRIP3 MATN2 CRELD1 COQ2 LENG1 NLRP12 TRERF1 STK10 KLHL21 PSMB10 OSBP2 DCAF16 TONSL CDC14A TMEM120A MSMO1 ANKEF1 BRME1 PTGES2 CLCN4 ALDOC GRPEL2 PDLIM2 HRH1 ADAMTS12 GGT5 NIT2 HACL2 ERMP1 SPHK1 ICAM1 BHLHE40 GALNS ADSS1 AP1G2 SAMD13 KLHL2 RELL2 KHNYN ARL4A ZNF365 OGG1 CYYR1 AMPD3 SLC25A10 LRRC1 GGCX SNAPC5 ST3GAL5 GLCCI1 FGFR4 PCCB FBLN7 GPR137 IFT43 CDO1 APEH RAC2 WDR77 TUB TMTC1 PIK3IP1 H4C3 HAGHL ADISSP VCAM1 ZNF587B SCN1B NAALADL1 FAM120AOS PLEKHA8
Column: 42003_2024_6230_MOESM5_ESM.pdf-10-ENSG00000136378; 42003_2024_6230_MOESM5_ESM.pdf-10-ADAMTS7

Genes (67): ALDH16A1 MRPL46 MIGA1 CTSB PGM2L1 DHCR24 STUB1 PLAUR HNRNPUL2 HLA-DPA1 UQCRQ TLCD3A SLC2A10 JUP TMEM91 RNF103 ECE1 C1orf54 CASP3 ZNF862 MORC2 ECH1 ABCD1 PLEKHG5 PHYKPL UQCC3 COL4A1 DKK1 PIGV HOXB7 IPO9 RAB38 METTL1 KLF2 RASGRP3 SLC25A1 SLC16A6 PLPP3 ZNF618 RNF5 ACTA2 HELLS SCLY H2AC14 ERCC1 HMGN2 H2AC13 DHPS FRMD3 GMNN NEDD9 AUNIP SNRPD3 KLHL6 SMIM19 YIPF2 LRRC8A RFTN2 FLVCR2 RGL1 CD151 NUDT15 CCDC61 PXDN SERPIND1 MTHFR KITLG
Column: 42003_2024_6230_MOESM5_ESM.pdf-11-ENSG00000163171

Genes (69): PIGV HOXB7 RASGRP3 PGM2L1 ZNF862 STUB1 KLF2 PHYKPL GMNN CTSB SNRPD3 SLC25A1 H3C3 COL4A1 NUDT15 H2AC14 C1orf54 RNF5 UQCC3 TMEM91 SMIM19 ZNF618 DHCR24 RNF103 SLC2A10 H2AC13 MRPL46 TLCD3A SCLY LRRC8A HLA-DPA1 MORC2 JUP YIPF2 DDAH2 SERPIND1 PLPP3 AUNIP ALDH16A1 SLC16A6 HNRNPUL2 DKK1 ERCC1 NEDD9 DHPS IPO9 CASP3 RAB38 UQCRQ KLHL6 MIGA1 PXDN ACTA2 PLEKHG5 RFTN2 METTL1 CD151 ABCD1 CCDC61 FRMD3 ECE1 HMGN2 ECH1 PLAUR FLVCR2 RGL1 KITLG MTHFR HELLS
Column: 42003_2024_6230_MOESM5_ESM.pdf-11-CDC42EP3

Genes (70): GHDC EXOC6B AHNAK2 MCM10 FAAP24 TRPT1 PRRG1 TBL3 H2BC7 POMT1 IFI44 ZNF677 GRK6 SELP ADGRL4 CPE ARPC4 S1PR3 ATF7IP LRRC37A3 ANKRD39 SAT1 SLC75A1 HTRA1 DUS2 RECQL4 ANKRD11 ZDHHC23 PUSL1 TMEM63B DDB2 HOXA11 MSRB2 ACSM3 STON1 LFNG SLC16A5 NCOR2 KHK PIK3R1 ZNF205 OBSCN WASF2 PPARG USP11 GARRE1 IPMK IL27RA GCA TTYH3 PNPLA4 NAAA UBE2C TMEM71 BLVRB NASP DNPH1 ARID5A KRT18 EPS8 USP40 SLC25A4 TMEM234 CTU2 RIN2 SOX4 CHAC2 ADCY7 HSD3B7 TTC13
Column: 42003_2024_6230_MOESM5_ESM.pdf-12-ENSG00000243926

Genes (71): GHDC SLC25A4 CPE MCM10 PNPLA4 ARPC4 PPARG DNPH1 HTRA1 ZDHHC23 TBL3 MSRB2 GRK6 USP11 TMEM234 POMT1 SLC75A1 TMEM71 DDB2 PRRG1 ADGRL4 CHAC2 NAAA ZNF677 HOXA11 AHNAK2 ZNF205 ANKRD11 TTC13 ACSM3 LRRC37A3 PUSL1 WASF2 STON1 RECQL4 GARRE1 SLC16A5 TTYH3 NASP RIN2 NCOR2 GCA PIK3R1 DUS2 IPMK GSTT1 ADCY7 ARID5A IFI44 EXOC6B SOX4 OBSCN SAT1 KRT18 TMEM63B LFNG S1PR3 HSD3B7 KHK PRIMPOL SELP IL27RA USP40 UBE2C ANKRD39 EPS8 CTU2 ATF7IP TRPT1 BLVRB FAAP24
Column: 42003_2024_6230_MOESM5_ESM.pdf-12-TIPARP-AS1

Genes (69): XIRP2 MTSS1 SLC25A45 TMEM177 WNT9A IFI44L ID3 ANTKMT SKIDA1 MACF1 LRRC75B ANGPTL2 UCKL1 ST3GAL1 SNAPIN SDC2 NAV3 SYTL2 NRGN HOXA7 C8orf82 CYTL1 NLGN1 TK1 INSIG2 CDK6 SCNN1D TMCC2 L3MBTL2 PLEC SPA17 KLHL24 TSPYL2 SLFN5 CRELD2 EXO1 SMAD9 RNF122 SLC23A3 H2AC20 MKNK1 TNFRSF21 ABCA7 PPP2R3A TM4SF18 NAGLU MEF2A FAM120C HOXA10 MRPL16 GCNT1 APOL2 ICA1L LIMK1 RGS12 MT2A OAS1 PEX6 FAM216A NQO1 LAMB3 FOXL1 DOCK5 MT1X SLC35B2 NOLC1 CFH PLXNB3 FSCN1
Column: 42003_2024_6230_MOESM5_ESM.pdf-13-ENSG00000127586; 42003_2024_6230_MOESM5_ESM.pdf-13-CHTF18

Genes (72): NPRL2 GOLGA1 NOVA2 HGF RAD51D MDGA1 MGAT4A NMRK1 TAX1BP3 TEAD3 SENP3 RPP40 DERA BDH2 SNTA1 ZDHHC16 PPP1R35 H1-1 TUBA1A ADGRG1 IMPDH2 MYG1 INPP5A CFAP263 HYAL1 LEPROT DIMT1 RIT1 TMCO6 RALGDS KATNAL2 GPX3 SETD6 MCM5 GPR108 NXT2 EXTL2 UBALD2 ARHGAP18 PLK3 OGFOD3 PLEKHM1 H2BC15 KARS1 OSBPL6 TMEM37 TENM3 ZWINT GTF3C6 GRAP LNP1 RAB11FIP2 EXTL3 KRCC1 EHD1 CDYL2 IGF2R IL32 OTUB2 LHFPL6 HTATIP2 SEH1L LIPG PCDHGB4 CCDC121 RHOBTB2 CD276 ARGLU1 OAS2 GIMAP8 SLC17A5 TNFRSF10A
Column: 42003_2024_6230_MOESM5_ESM.pdf-14-ENSG00000157168; 42003_2024_6230_MOESM5_ESM.pdf-14-NRG1

Genes (72): PTPN22 CAMK2N1 ITGA1 NRROS HIF3A UQCC2 BBC3 VAV3 PPP2R5B MYH9 DNAJC14 TNS1 SLFN11 IFT81 TRNP1 DALRD3 MAMDC2 POLA2 SH3TC2 DAB2 SEMA4B DBNDD1 ZNF621 AKT1S1 LRRC75A ZBTB37 AARS2 CASP1 DNAJC9 IQCK CCDC30 ZNF512 IDS SUPT7L PELI3 SCRN2 BICRAL SLC27A5 ZCCHC8 TLE1 HAPLN3 NSMCE1 CTBS NAXE SPOCD1 H2AC4 AGO2 GIT1 COQ5 C6orf47 RNF41 GRIK5 EEF1AKMT1 LBX2 COLGALT1 FADS3 RABIF ANTXR2 PLAC8 MRPL20 IRAK3 KLLN TMEM39B CTSK RARA ZNF396 ZNF814 CHKA DNAJB4 STK32B TET1 MRPL24
Column: 42003_2024_6230_MOESM5_ESM.pdf-15-ENSG00000196290; 42003_2024_6230_MOESM5_ESM.pdf-15-NIF3L1

Genes (76): MTHFD2 TTN PHKG2 EME1 ACSL5 NHP2 PCNX2 HLCS NDUFA7 PANX1 UBE2W CBR4 PLXNB2 INSR PPP1R15A RNF167 ZSCAN29 ETFBKMT SGK1 LIMD2 GGPS1 EFNA4 DPYSL2 MEGF6 ETAA1 BST1 C17orf58 KIF3C ITGB3 BTN3A3 PET117 COL4A2 FGF2 ADAMTS6 NAB2 OGFRL1 CHST14 SF3A3 FKBP5 G6PC3 EVC GIMAP7 TANK METRN ATXN3 BDH1 UHRF1 CLDN15 ZSWIM6 TUBGCP6 UBA5 AK9 SQOR PCDH18 PMEPA1 TSPAN11 NIPA1 IQCE HCFC1 PIK3CD CAND2 PSRC1 ACKR4 CHKB SACK1G RHPN1 EOGT SNRPN MYO1B VLDLR HMOX1 HOPX JUN ZNF816 PTK2 SNED1
Column: 42003_2024_6230_MOESM5_ESM.pdf-16-ENSG00000122557

Genes (75): ZSWIM6 ITGB3 TANK HOPX PLXNB2 HMOX1 EME1 BST1 NAB2 PIK3CD BDH1 AK9 EFNA4 ATXN3 UHRF1 LIMD2 PANX1 PCNX2 EVC FKBP5 VLDLR PSRC1 CBR4 ZNF816 SNED1 PPP1R15A G6PC3 CHKB UBE2W NIPA1 SF3A3 SACK1G COL4A2 ETFBKMT SQOR CAND2 ADAMTS6 TUBGCP6 HLCS FGF2 MEGF6 JUN DPYSL2 MTHFD2 ZSCAN29 BTN3A3 GIMAP7 GGPS1 PCDH18 ETAA1 NDUFA7 C17orf58 PET117 RNF167 RHPN1 IQCE INSR KIF3C UBA5 MYO1B EOGT CLDN15 METRN SGK1 TTN HCFC1 PTK2 ACSL5 PMEPA1 SNRPN NHP2 TSPAN11 CHST14 OGFRL1 PHKG2
Column: 42003_2024_6230_MOESM5_ESM.pdf-16-HERPUD2

Genes (74): CITED4 HS1BP3 OMA1 CCDC125 SCN9A HMBS CFAP44 PDK2 DEPDC1B H2AX TIMM8A GNGT2 CCN2 FBXL13 ADCK2 PACSIN3 KICS2 TACSTD2 PTGS1 CARD10 NCAPH FAS TIMP3 TMEM51 ZBTB18 TARBP2 PNPLA2 NINJ1 TMUB2 CASZ1 SPIN2B PAPLN PIGP EFHD2 QTRT1 IFFO2 MLX PEX11B PTPMT1 CCDC183 FBXO6 PPARA GLI3 FOXF1 PNKP FANCL CHAF1B CDC25A IL11RA SERINC1 ATXN7L3 EIF4EBP2 ATP8A2 SLCO2A1 DKK3 CSRNP1 TCEAL3 ST6GALNAC3 ZKSCAN2 FURIN BRD4 FAM20B SNX24 CHEK1 SLC43A1 ABHD10 ZFAND2B ALDH3A2 DZANK1 GRAMD2B CALD1 C1orf198 FBXW9 TRIM47
Column: 42003_2024_6230_MOESM5_ESM.pdf-17-ENSG00000260552

Genes (75): SLCO2A1 PACSIN3 CALD1 PDK2 ATP8A2 H2AX ZKSCAN2 C1orf198 TIMM8A TMUB2 ZBTB18 MLX SLC43A1 TIMP3 PPARA FBXW9 CCDC125 PTGS1 BRD4 ATXN7L3 SPIN2B CDC25A FAS TMEM51 FBXO6 CFAP44 TACSTD2 CITED4 EFHD2 FAM20B EIF4EBP2 GRAMD2B DZANK1 PXMP2 NCAPH GNGT2 ABHD10 TARBP2 ST6GALNAC3 TCEAL3 SNX24 CARD10 FANCL SERINC1 CCDC183 CSRNP1 HS1BP3 PNPLA2 IL11RA PTPMT1 OMA1 PAPLN ZFAND2B CHAF1B FBXL13 GLI3 QTRT1 ALDH3A2 NINJ1 CHEK1 DEPDC1B PEX11B CCN2 PNKP FOXF1 ADCK2 IFFO2 SCN9A HMBS FURIN CASZ1 PIGP DKK3 KICS2 TRIM47
Column: 42003_2024_6230_MOESM5_ESM.pdf-17-RP11-49I11_1

Genes (72): SDF2L1 CNP SORT1 PCM1 ATP9A ALPK1 GPRASP2 BTN3A1 KCTD18 MGAT4B CDH11 ITPR3 MYL5 FAM111B DCXR ZNF860 MANBA TUBE1 MIB2 NKIRAS1 COA4 DNAJB5 RAB3IP GJA4 TDRKH PARP16 EIF2B2 ADAT2 PRADC1 CCDC7 SERINC2 DENND1A GSTZ1 TCIM TAP2 NOP2 TRIQK RASD1 PPM1F ERI2 ERBB2 GSN TACO1 HAX1 UBE2H SMARCC2 COL3A1 KMT5A NLRX1 NUDT16L1 EIF2AK3 PPIL2 WDR55 RPL17 BRD3OS DDX41 ATP2B4 DBF4B TRIM23 SUMO3 IL7R CDK10 LRRC23 EXOSC8 GCSH ADSL DLGAP4 HIVEP2 MOCS2 FLNB PLAAT3 DYSF
Column: 42003_2024_6230_MOESM5_ESM.pdf-18-ENSG00000143977; 42003_2024_6230_MOESM5_ESM.pdf-18-SNRPG

Genes (71): PDGFRL MGST2 C1orf35 NAA38 RING1 PAQR4 PPP1R10 GPD2 KLF9 LAPTM5 NRDE2 NFS1 OBSL1 PACS1 GIPC1 POLE2 GALNT1 OIP5 DELE1 SLC9A1 QPCTL PRTFDC1 F8 MYO6 SERPINH1 RFC3 IFT70A NEIL3 XPC MALL FTL CHMP6 FBXO5 CMTM7 FAM171B PFKL SLC12A7 CALCOCO1 MGST1 CCNH ARID3A ALDH1L2 TNFRSF25 MIER2 MPI COQ3 ESM1 ORAI1 RSPO3 SCN5A APLN FAM219A CLIP4 SLC35F6 RPL10 F2RL1 ATP8B3 ZNF300 HMCN1 ORC1 BCL6B DAPK2 RBM4B NR5A2 PDHB NEFH JCAD GCHFR ATP6V0A1 WSB2 ARAP3
Column: 42003_2024_6230_MOESM5_ESM.pdf-19-ENSG00000180573; 42003_2024_6230_MOESM5_ESM.pdf-19-HIST1H2AC

Genes (65): WDSUB1 MFSD11 RPE ACTMAP RAD54L AURKB KIAA1549L TTC5 MELTF CFAP68 SRR TTPAL RNF19A DOCK4 VAT1 CD40 NRK TNRC18 SS18L2 PGM1 TMEM106A KHDRBS3 F12 ST3GAL6 ZNF407 SLC25A16 SEC14L1 UNC119 SLC4A7 ZNF341 FEN1 PLXNA2 GAMT SHPK MCM8 E2F8 DNAJC18 GBA1 ZNF432 MAD2L1 VPS52 HJURP GCN1 SLC45A3 TRMT10A RCN3 MSANTD4 H3-3B JDP2 CDC45 ATP13A2 EXD3 BMP4 SLC25A19 CNST RAD51AP1 ACSS1 USHBP1 ATP6V0E2 EXOG SQSTM1 CAVIN4 DOCK7 HMOX2 TMEM268
Column: 42003_2024_6230_MOESM5_ESM.pdf-20-ENSG00000003402; 42003_2024_6230_MOESM5_ESM.pdf-20-CFLAR

Genes (67): ULK2 ZNF215 MRPL17 STS TCEANC SESN1 AIMP2 EPHB6 CERK RUSC2 TAGLN CLMN GLI4 NR1D2 MEA1 TFAM JAK1 PBLD UBE2T ANPEP IPO11 MSN GBP4 UBASH3B PTRH2 ZNF138 IQGAP1 RAB6B CCND2 SGPP1 BACE2 DPH7 CDC20 TMEM158 TELO2 NAV2 STYX CCRL2 KANSL1 APOL3 DPM3 ZFAND1 DOCK10 NDUFAF3 POLR1B FRY NAA10 CASP9 TMBIM1 UNG MSL3 WDR83 CDCA7L MET PEX12 CCN1 IGF1R NR2C2AP GINS3 RRN3 PSTPIP2 PGAP3 TAGLN2 ZNF714 MRPS33 SLC35A1 RGS3
Column: 42003_2024_6230_MOESM5_ESM.pdf-21-ENSG00000154188

Genes (68): DOCK10 NR1D2 NAA10 IGF1R GBP4 MET DPH7 APOL3 TCEANC UNG JAK1 CCN1 UBASH3B NAV2 CCRL2 CDCA7L CDC20 IQGAP1 CASP9 TFAM TELO2 NR2C2AP PSTPIP2 ZNF138 ULK2 IPO11 CCND2 RAB6B H3C2 CLMN RGS3 KANSL1 FRY ZNF714 EPHB6 TMEM158 ANPEP TMBIM1 CERK WDR83 PEX12 SLC35A1 PTRH2 MRPS33 RUSC2 PBLD ZFAND1 ZNF215 DPM3 STS MSN GLI4 MEA1 MRPL17 PGAP3 UBE2T TAGLN SGPP1 TAGLN2 MSL3 GINS3 NDUFAF3 BACE2 SESN1 POLR1B STYX AIMP2 RRN3
Column: 42003_2024_6230_MOESM5_ESM.pdf-21-ANGPT1

Genes (74): CYB5R1 PALM MMP24OS PSD3 TMEM38A SUCLG2 TTC39A MCM7 MAGI1 PDSS1 FAM228B MDM2 MYO7A CDCA8 SLC9A5 CCNA2 EVA1A NOP56 CZIB EFHC1 AGAP1 PPP1R13L UTRN TMEM216 CFAP119 BAX CENPW MSH6 CRTAC1 STC1 SLC9B2 SHOC2 NSUN6 PXK YPEL5 MAML3 SKP2 TMEM256 JTB SUSD5 MED11 SLC39A4 LRRC70 KDM1B LIPT1 ALDH1B1 CTSH CDC42EP5 GCDH MROH8 PGAM5 PTPRM TNFRSF10C RBM18 AGL WDR1 PSIP1 TAFAZZIN LMF1 MGLL CCNA1 PIK3R3 SNX21 ITGA2 RIPOR1 LRP11 LRP3 LPXN COL13A1 TICAM1 PRKAB1 ENDOD1 GPC1 PDCD1LG2
Column: 42003_2024_6230_MOESM5_ESM.pdf-22-ENSG00000067113

Genes (73): MAGI1 MAML3 CDC42EP5 MMP24OS MROH8 TMEM256 EFHC1 PXK LRP11 GCDH TMEM38A SLC9A5 ENDOD1 TNFRSF10C PDCD1LG2 LRRC70 ITGA2 LRP3 FAM228B WDR1 LIPT1 MED11 AGL NOP56 LMF1 EVA1A STC1 RIPOR1 BAX RBM18 SLC39A4 PPP1R13L PGAM5 PSIP1 MDM2 PDSS1 SNX21 TTC39A CZIB SKP2 KDM1B UTRN SLC9B2 CCNA1 PSD3 PTPRM SHOC2 SUSD5 AGAP1 LPXN CENPW CFAP119 CRTAC1 TICAM1 PIK3R3 CCNA2 MSH6 PALM CDCA8 YPEL5 TMEM216 GPC1 SUCLG2 ALDH1B1 MYO7A MGLL CYB5R1 COL13A1 PRKAB1 JTB NSUN6 MCM7 CTSH
Column: 42003_2024_6230_MOESM5_ESM.pdf-22-PPAP2A

Genes (66): YIPF1 DUSP22 SORD MRPL27 P2RY11 KNSTRN PGS1 FEZ2 FLYWCH1 GSDMB CXCL11 GFM1 B3GNT5 RNASEL FAM91A1 PPP1R18 OSCP1 CAMK4 GADD45A CKS2 CYLD EGLN2 CLDN7 ELK1 COQ9 DUSP10 RAPGEF1 ARHGAP27 CWF19L1 P4HA1 HOXA5 RPGR SFXN4 TMEM14A STT3A ERLIN1 ITGAV MAPK13 FIRRM CYP20A1 AVEN ANKRD10 PYCR1 E2F3 CPNE5 SLC7A2 RHOBTB1 TRIO SLC50A1 TIMELESS ABHD6 RNF144A MISO1 QNG1 RPSA CD99 ARMC6 PGPEP1 MAP4K4 ODF2 BCAT2 NIBAN1 POU6F1 PDE12 CLN8 GJA1
Column: 42003_2024_6230_MOESM5_ESM.pdf-23-ENSG00000177106; 42003_2024_6230_MOESM5_ESM.pdf-23-EPS8L2

Genes (72): ROR1 YPEL1 ZNF782 ITFG2 CCDC138 AGO4 INPP5F AURKA CPA3 MDC1 ACAT1 CFDP1 IMPA1 TSKU EEFSEC CHCHD1 HOMER3 FUOM OFD1 MRPL15 PCGF3 ZSCAN22 FAM107A PLCXD1 BCS1L ASTE1 SH3BP4 STEAP2 S100A2 IGF2BP3 BIN1 SOX13 ASMTL FANCF ATP8A1 UCK1 FAM222B SLC30A1 TLE4 AR UGCG MCM2 SUFU AHCYL2 FAM124B SIX5 BROX TMEM41A ERLIN2 PSAP MRRF SEMA6A RRM2B CCNB2 LRBA NCAPG2 TK2 PARP3 PPAT KLHL13 SKA1 PPP1R3C DNAJC21 MED31 CYP27A1 SPRED2 NID2 ZNF358 MYCT1 SHISA2 RPS6KA2 PHKA1
Column: 42003_2024_6230_MOESM5_ESM.pdf-24-ENSG00000261824; 42003_2024_6230_MOESM5_ESM.pdf-24-LINC00662

Genes (72): PLEKHA4 CILK1 COL4A5 ACTN4 BCL10 CADM4 NRG3 TULP3 IL15 WASHC3 CSTF3 BORCS8 AKR1A1 DLG5 FLT1 PCDH17 LSM6 ARHGEF25 MRPS34 FBXL15 SLC2A1 TP53INP1 TESK1 INSIG1 CLDN11 SLC9A6 JOSD1 DNMBP MRPL41 SERPINB9 NR1D1 ZNF528 PHF14 IRF2 RPS6KA1 CD44 PNO1 CITED2 VSIG1 MED19 SEC31B DPYD IL1RAP STAT1 RAB4B BTN3A2 TLE5 FRMD4A DNMT3B TOX2 SUCO KIF2C H2BC17 MSANTD3 SDCCAG8 TMEM54 RUFY3 PLS3 LZIC SKIC2 ABCF3 ATOSA TNFRSF10B MECR SPATA24 ERAP1 CSNK1E MYL12A SNX14 NOP16 XYLT2 BCL2
Column: 42003_2024_6230_MOESM5_ESM.pdf-25-ENSG00000112406; 42003_2024_6230_MOESM5_ESM.pdf-25-HECA

Genes (69): CCDC40 ANAPC13 IRGQ PGLS PDE4B CAB39 MRTO4 RBL1 UBTD1 GPATCH4 PSME2 APOL6 ARHGAP10 LRP8 NCAPH2 CENPN DOCK6 ZNF771 NSUN4 VEPH1 CALHM5 ITFG1 ABL2 CUTC SKIL TRIP6 CNOT11 MNS1 SYNJ2 THAP2 QDPR CCDC159 CAB39L LNX1 INPP5K ACACA DOCK9 SIK2 OSBPL3 VGLL3 NOP9 ROM1 CMC1 EBPL TRAK1 ENTPD5 ETS2 FN3KRP CHUK ARL13B TMEM273 LAMTOR4 ZNF717 HMGCR LRRC27 GAA ZNF37A CAPN11 ATP7B SEC14L2 MAP4K3 KIF21B PLCXD2 PRR11 HMGN3 MGME1 C1QBP PLTP SNN
Column: 42003_2024_6230_MOESM5_ESM.pdf-26-ENSG00000176641; 42003_2024_6230_MOESM5_ESM.pdf-26-RNF152

Genes (71): LEMD2 AAMP TMEM102 USP31 TP53INP2 TMEM87B ZFHX3 PNP CCDC88C NF2 CENPM TNFAIP8 PDCD4 GRAMD1C ATPSCKMT H4C2 ARHGEF39 RUNX1 UQCC1 EFR3A CD55 ZNF233 PRX ITSN2 GYPC TMEM47 SAMD14 SERPINB2 POP7 ZNF605 LTBP2 NIP7 NAT10 SLC1A1 AKAP13 XKRX STX1A SOCS2 HTT DSEL DPYSL4 INPP5B CDH5 INO80C CAP2 GSDMC NCDN MCCC2 ZNF124 ARHGAP45 KANSL1L ABCF1 TRIOBP ULK3 TDRD10 EPHX1 PCK2 KYAT1 IL31RA TSEN34 PHKA2 PFKP EGFR WASHC4 H2AC8 PTPRK ARL2 ARHGEF28 LAGE3 BPHL SPACA9
Column: 42003_2024_6230_MOESM5_ESM.pdf-27-ENSG00000163132; 42003_2024_6230_MOESM5_ESM.pdf-27-MSX1

Genes (69): H1-4 CISD2 TMEM144 POLR2D COG8 NIBAN2 IFIT2 PCNA CDK5R1 GTF2IRD1 ROBO1 CDK4 ZNF668 TTLL4 MAPK12 FKBP7 NEGR1 ZDHHC14 NECAP1 FNDC3B SH3BGRL2 REX1BD HIPK3 PAWR TMA16 GOSR2 MIS18A JPT2 CBR3 INTS7 SLC12A4 TEDC1 CACNG8 DDX49 H2AC12 DYNC1H1 TECPR1 NBEAL2 TCF19 PIERCE1 BSDC1 HFE HIVEP1 ZNF804A SUMF1 SWI5 RNF181 HMGCS1 CENPI CLK4 HLA-B BTBD1 ZMAT1 H1-5 SERTAD4 PRAF2 MRC2 CCDC191 MAPKAPK3 RLIG1 H4C8 ZNF446 LYPLAL1 TNRC6C ACAD10 ADSS2 ADAT1 MYD88 TOMM22
Column: 42003_2024_6230_MOESM5_ESM.pdf-28-ENSG00000188070

Genes (71): MAPKAPK3 NIBAN2 CLK4 BTBD1 ADSS2 HIVEP1 H2AC12 HIPK3 CBR3 POLR2D SWI5 REX1BD ACAD10 INTS7 FKBP7 TMEM144 S1PR3 HLA-B H4C8 SH3BGRL2 CCDC191 MAPK12 ROBO1 CDK5R1 GTF2IRD1 TNRC6C H1-4 SERTAD4 PCNA IFIT2 TCF19 PAWR PRAF2 SLC12A4 RLIG1 CENPI COG8 CISD2 NECAP1 TECPR1 PGBD3 CDK4 TMA16 RNF181 PIERCE1 GOSR2 SUMF1 MIS18A H1-5 HMGCS1 MYD88 LYPLAL1 ADAT1 MRC2 NBEAL2 DYNC1H1 ZNF446 NEGR1 BLOC1S1 FNDC3B ZNF668 TTLL4 ZDHHC14 BSDC1 ZNF804A HFE TOMM22 ZMAT1 DDX49 TEDC1 CACNG8
Column: 42003_2024_6230_MOESM5_ESM.pdf-28-C11orf95

Genes (75): TAOK2 CAMSAP1 OPRL1 ZC3H4 RHOC KLHL11 TOMM40 NOL4L GPN3 SLC16A13 CEBPD ZMIZ2 LONP1 CHPF2 PTPN21 IFI16 DNAJA4 THBS3 DMTN CEP112 HMGCL HOXD4 LSM2 BAG3 ZNF136 SLC39A10 AGO1 PPP2R5A CLIC4 ZNF652 FBLIM1 RABEP2 ATP5MC1 AGBL5 MYO5A NOTCH4 TMEM97 DTX3 RUFY2 TMEM208 SCAI SESN2 IL15RA PPP2R2A SPSB2 PSTK NFATC2 SUMF2 CEP85 MRPS26 CCDC102A RAD51 COA3 ANP32E LIPE ZNF30 RPS6KA3 H2BC4 NUCKS1 FHL3 KIF22 POLR2A SMUG1 PDZD2 ERO1A UFSP2 FAM135A ATAD3A TROAP PHC2 TTC27 DTL ANKRA2 ARRDC4 TSPYL5
Column: 42003_2024_6230_MOESM5_ESM.pdf-29-Unnamed_0

Genes (75): CCDC102A RHOC THBS3 TROAP HOXD4 PSMB9 KIF22 HMGCL SPSB2 SMUG1 ANP32E DMTN IFI16 DTX3 OPRL1 LONP1 PDZD2 RAD51 RABEP2 TTC27 CLIC4 SLC16A13 SUMF2 COA3 AGBL5 PPP2R2A NOL4L IL15RA POLR2A KLHL11 PPP2R5A DNAJA4 LSM2 SESN2 PHC2 ZMIZ2 RPS6KA3 CEP85 PSTK ZC3H4 ARRDC4 CEP112 ERO1A CAMSAP1 NFATC2 SLC39A10 FAM135A FBLIM1 NOTCH4 RUFY2 TOMM40 AGO1 ZNF30 TMEM208 TAOK2 NUCKS1 DTL FHL3 CEBPD SCAI LIPE BAG3 UFSP2 ATP5MC1 ANKRA2 MYO5A CHPF2 PTPN21 ATAD3A TMEM97 TSPYL5 ZNF136 ZNF652 MRPS26 GPN3
Column: 42003_2024_6230_MOESM5_ESM.pdf-29-AC011526_1

Paper: PMC11076560 (part 1 of 3)
